Source: Rummagene, which extracts columns of genes from supplementary tables. Genes are given as human symbols even where the study used another organism, and not in the table's order.

Genes (8): BCL6 BCOR BCORL1 CBX8 KDM2B PCGF1 SKP1 YY1
Column: epi-11-835.nxml-Table_1-Unnamed_0
Caption: constitution of one of the six currently described noncanonical variants of PRC1, the PRC1.1 (**Table 1**)  PRC 1.1 complex componentsPRC1.1 subunitsBCORBCORL1PCGF1KDM2BRING1a/RING1bUBP7SKP1RYBP/YAF2Associated proteinsYY1CBX8BCL6

Paper: PMC6595546
